Paper: PMC9627163
Source: Rummagene, which extracts columns of genes from supplementary tables. Genes are given as human symbols even where the study used another organism, and not in the table's order.

Column: DataSheet1.docx-0-mRNA_Name
Caption: Click here for additional data file
Genes (6): RAD51 DBNL GAPDH XPNPEP1 UCHL1 GPC6
